Paper: PMC10807716
Gene lists read by software from the paper's tables and supplementary files (Rummagene). Names were converted to human gene symbols, whatever the organism studied; row order is not kept.

Column: jciinsight-8-169362-s139.xlsx-Fig_2D-Cluster_Marker
Genes (7): CCR2, CCR5, CTLA4, HAVCR2, IL10, TBX21, TIGIT
